Source: Rummagene, which extracts columns of genes from supplementary tables. Genes are given as human symbols even where the study used another organism, and not in the table's order.

Genes (96): ACAT1 ADAMTS20 AHSG AKAP12 ARMH3 BLVRA BMP3 BRI3BP C1orf116 CDHR5 CDX2 CEP43 CKAP4 COL7A1 CPT1C CREG2 CYB5A DCXR DENND5B DIP2B DSG4 ECT2 ENPP1 ESX1 EVX1 FBLIM1 GAS2L3 GDA GOLGA7B HES7 HOPX HOXA10 HOXA11 HOXA13 HOXA9 HOXB13 HTR1D IGF2BP1 IGF2BP3 IL11 INHBE ITGA6 KCNS3 KLK8 KLK9 KPNA1 LARP6 MAGEA11 MB21D2 MCM8 MOGAT3 MUC21 NAPSA NCR3LG1 NHERF4 NPC2 NWD2 OAZ3 PAQR9 PITPNM3 PPM1K PPT2 PTPRN RAB3B RAG1 SACK1B SART3 SCARB1 SCN5A SFMBT1 SH2D5 SLC13A5 SLC15A1 SLC26A6 SLC30A10 SLC39A14 SMTN SP9 SPOP ST3GAL5 STK17B TDG TFCP2 TICRR TM4SF20 TM6SF2 TMEM150A TMPRSS5 TRIQK UBTD1 UCN2 UGT1A7 ZDHHC16 ZNF280A ZNF384 ZNF711
Column: 12890_2019_816_MOESM2_ESM.xlsx-mRNAs-Gene_Symbol
Caption: Using TANRIC and TCGA lung adenocarcinoma patients, we identified 1**2**  Excel file with the results of the analysis of HOTTIP correlation with TCGA data that includes 2 sheets: mRNAs sheet, which includes the list of the top 100 mRNAs; and miRNAs sheet with all 61 miRNAs identified. (XLSX 19 kb)

Paper: PMC6393998
